Paper: PMC12675271
Gene lists read by software from the paper's tables and supplementary files (Rummagene). Names were converted to human gene symbols, whatever the organism studied; row order is not kept.

Column: DataSheet1.xlsx-Table_S2-Table_S2_The_differentially_expressed_genes_between_ulcerative_colitis_samples_and_control_samples_with_the_criterion_of_log_FC_0_9_and_adj_P_Value_0_05
Genes (931): A1CF, ABCA12, ABCB1, ABCG2, ACADS, ACKR1, ACOT4, ACOX1, ACOX2, ACSF2, ACSL4, ACSS2, ACVR1C, ADA, ADA2, ADAMTS1, ADAMTS3, ADGRE1, ADGRE2, ADGRF5, ADGRL2, ADGRL4, ADH1C, ADH6, ADIRF, ADM, AEBP1, AGPAT4, AGT, AHCYL2, AIFM3, AIM2, AKAP19, AKR1B10, ALDH1A2, ALDOB, ALKAL2, ALPK2, AMPD1, ANGPT2, ANGPTL2, ANK3, ANKRD22, ANKRD40CL, ANO5, ANXA13, ANXA3, ANXA5, APCDD1, APLNR, APOBEC3B, APOL1, APOL3, APPL2, AQP11, AQP7, AQP8, AQP9, ARFGAP3, ARHGAP15, ARHGAP44, ARHGAP9, ARHGEF3, ARHGEF6, ART3, ASAP3, ASB13, ASPHD2, ASRGL1, ASS1, ATP23, B3GNT8, B4GALNT2, BACE2, BANK1, BASP1, BATF3, BCL2A1, BEST2, BEST4, BGN, BICDL2, BIRC3, BMAL2, BMP5, BRINP3, BSG, BTK, BTN3A3, BTNL3, BTNL8, C11orf52, C16orf54, C1R, C1S, C1orf115, C1orf210, C1orf216, C2, C2CD4A, C3, C4BPA, C4BPB, C5AR1, C6orf136, CA1, CA12, CA2, CA7, CADM1, CALHM6, CALU, CAPN13, CAPN9, CARD6, CASP1, CASP4, CATSPERB, CAV1, CBR3, CCDC183, CCDC3, CCDC80, CCDC9B, CCL11, CCL13, CCL18, CCL19, CCL2, CCL20, CCL21, CCL22, CCL4, CCN1, CCNJL, CCNO, CCR6, CCR7, CD177, CD180, CD19, CD1C, CD2, CD22, CD27, CD274, CD34, CD37, CD38, CD3D, CD40, CD52, CD55, CD69, CD72, CD79A, CD83, CD86, CD93, CDC25B, CDH3, CDH5, CDHR1, CDHR5, CDK20, CDKN2B, CDX2, CEACAM7, CEBPB, CEMIP, CENPV, CES2, CES3, CETP, CFB, CFI, CFP, CH25H, CHAD, CHI3L1, CHI3L2, CHN1, CHP2, CHPT1, CHRDL2, CHST11, CHST15, CHST2, CIPC, CKB, CLDN2, CLDN8, CLEC1A, CLEC2B, CLEC4A, CLEC4D, CLEC4E, CLEC5A, CLU, CLYBL, CNGA1, CNNM2, CNNM4, CNTN3, CNTN4, COBL, COL12A1, COL15A1, COL18A1, COL1A2, COL4A1, COL5A2, COL5A3, COL6A3, CORO1A, CPA3, CPT1A, CPT2, CPXM1, CRELD2, CSF2RB, CSF3R, CSRP2, CST7, CSTA, CTHRC1, CTLA4, CTSE, CTSH, CTSK, CWH43, CXCL1, CXCL10, CXCL11, CXCL13, CXCL17, CXCL2, CXCL3, CXCL5, CXCL6, CXCL8, CXCL9, CXCR1, CXCR2, CXCR4, CXorf65, CYP27C1, CYP2B6, CYP4F12, CYP4F2, CYRIA, CYTIP, CYYR1, DAO, DAPP1, DDAH2, DDC, DEFA5, DEFA6, DEFB1, DEFB4A, DEGS1, DENND5A, DEPDC7, DERL3, DHRS11, DISP2, DMBT1, DNAI4, DNAJB9, DOK3, DPP10, DPYSL3, DQX1, DSG3, DUOX2, DUOXA1, DUOXA2, DUSP4, DYSF, EBF1, ECSCR, EDN1, EDN3, EFNA1, EGFL6, EGR1, EGR2, EGR3, EIF1AY, EIF5A2, ELL2, ELMO1, EMB, EMILIN3, ENKUR, ENPP1, ENPP2, ENPP3, ENTPD1, ENTPD5, ENTREP2, EOMES, EPHA2, EPHX2, EPOP, ERO1A, ESAM, ETFDH, ETNK1, EVI2B, EXPH5, EYA2, FAAH, FADS1, FAIM2, FAP, FBN1, FBXO16, FBXO6, FCGR2B, FCGR3B, FCMR, FCN1, FCRL1, FCRL3, FCRL5, FCRLA, FDCSP, FGF2, FGR, FIBIN, FILIP1L, FJX1, FKBP11, FMNL3, FMO4, FMO5, FNDC1, FOS, FOSB, FOSL1, FOXQ1, FPR1, FREM2, FRMD1, FSIP2, FSTL1, FUT8, FXYD5, FYN, G0S2, GABRP, GALNT12, GBA3, GBP1, GBP4, GBP5, GCNT2, GCOM1, GDPD2, GEM, GFPT2, GHR, GIMAP4, GIMAP7, GIPC2, GJA1, GJA4, GLB1L2, GLT1D1, GMFG, GNA15, GNLY, GOLT1A, GPR160, GPR171, GPR18, GPR183, GPR65, GPR84, GPX7, GPX8, GRAMD1C, GREM1, GUCA2A, GUCA2B, GUCY1A1, GUCY1B1, GXYLT2, GZMB, GZMH, GZMK, H2AC8, HAPLN3, HCAR3, HCLS1, HEG1, HEPACAM2, HHLA2, HLA-DMA, HLA-DRA, HMGCS2, HNF1B, HOXA2, HOXA5, HOXA9, HOXB13, HPGD, HRCT1, HS3ST3A1, HSD11B1, HSD11B2, HSD17B2, HSD3B2, HSPB3, HTRA1, ICAM1, ICAM2, ICOS, IDO1, IFI16, IFI44, IFIT3, IFITM2, IGDCC4, IGFBP5, IGFBP7, IGSF9, IL13RA2, IL15RA, IL18R1, IL1B, IL1RN, IL21R, IL24, IL26, IL2RA, IL33, IL6, IL7R, IMPA2, INPP5J, INSC, INSL5, IRAK3, IRF1, IRS1, ISG20, ISLR, ISX, ITGA5, ITGAL, ITGB2, ITK, IYD, KCNJ8, KCNK5, KCNN3, KDELR3, KDR, KLHL5, KLHL6, KLK1, KLK10, KLK11, KLK6, KMO, KRT12, KRT17, KRT6B, KYNU, LAIR2, LAMA1, LAMP3, LANCL3, LAPTM5, LAX1, LBH, LCN2, LCP1, LCP2, LDHD, LEAP2, LHFPL6, LIAT1, LILRA3, LILRB1, LILRB2, LILRB3, LIPC, LIPG, LOXL1, LPCAT1, LRFN5, LRP8, LRRC19, LRRC31, LRRC75A, LRRK2, LST1, LTBP2, LTF, LY96, LYN, LYPD6B, MAB21L4, MADCAM1, MAFF, MAMDC2, MANF, MAOA, MAP4K1, MAP7D2, MARVELD3, MB, MCRIP2, MEP1A, MEP1B, MICB, MIER3, MME, MMP1, MMP10, MMP12, MMP19, MMP3, MMP7, MMP9, MNDA, MOCS1, MPST, MROH7, MS4A1, MS4A12, MS4A8, MSN, MT1F, MT1G, MT1HL1, MT1M, MTCL1, MTMR11, MUC1, MX2, MXI1, MXRA5, MYEOV, MYL5, MYO1A, NAAA, NAALADL1, NAMPT, NAT2, NCF2, NETO2, NEURL1B, NEURL3, NFKBIZ, NHEJ1, NHERF4, NIBAN1, NLRC3, NLRP7, NNMT, NOD2, NOS2, NPTX2, NPY, NPY1R, NR1H4, NR4A2, NXN, NXPE1, NXPE4, OAS2, OLFM1, OLFM4, OLFML2B, OPN3, OSBPL1A, OSBPL3, OSMR, OTC, P2RX5, P2RY1, P2RY13, P2RY8, PADI2, PANK1, PAQR5, PARP8, PARP9, PARVG, PBLD, PCDH17, PCDH20, PCED1B, PCK1, PCOLCE, PCSK1, PDE4B, PDE6A, PDGFRB, PDPN, PDZK1, PDZK1IP1, PEA15, PECAM1, PEX11A, PF4, PFKFB3, PHGR1, PHLDA1, PHLPP2, PHYH, PI3, PIGZ, PIM2, PIM3, PITX2, PKHD1L1, PKIB, PLA1A, PLA2G12B, PLA2G2A, PLA2G2D, PLA2G7, PLAU, PLAUR, PLCD1, PLCD3, PLEK, PLEKHG6, PLEKHO1, PLEKHO2, PLK2, PNLIPRP2, PNOC, PODXL, PPARG, PPARGC1A, PPP1R14C, PPP1R16B, PPP1R18, PPP1R36, PPP2R3A, PPY, PRAC1, PRAP1, PRDX4, PRKAR2B, PRKG2, PROK2, PRR15, PRR16, PRRX1, PRXL2A, PSMB9, PTGDR, PTGDS, PTGES, PTGS2, PTP4A3, PTPRC, PTPRF, PTPRR, PXMP2, RAB17, RAB31, RAC2, RAMP2, RAMP3, RAPGEFL1, RASGRP1, RASSF2, RBKS, RBMS1, RBP2, RDH5, REG1A, REG1B, REG3A, REG4, RETSAT, RFLNA, RGCC, RGS1, RGS16, RGS18, RGS2, RGS5, RHOH, RHOU, RILPL2, RIPOR2, RNASE2, RNF128, RNF183, ROBO1, RPS4Y1, RPS6KA6, RSPO3, RUNDC3B, S100A11, S100A12, S100A2, S100A7, S100A8, S100A9, S100P, S1PR1, SAA4, SACS, SAMD13, SAMD9L, SASH3, SATB2, SCGB2A1, SCIN, SCN9A, SCUBE2, SDR16C5, SEC24D, SELE, SELENBP1, SELL, SELP, SEMA5A, SEPTIN6, SERF1A, SERPINA1, SERPINA3, SERPINA6, SERPINB3, SERPINB5, SERPINB7, SERPINB9, SERPINF1, SERPING1, SERPINI1, SGK2, SGMS1, SH3BGRL2, SH3BP5, SHCBP1, SHROOM2, SIGLEC5, SIK1, SLA, SLAMF1, SLAMF6, SLAMF7, SLAMF8, SLC10A2, SLC16A1, SLC16A14, SLC16A4, SLC16A9, SLC17A4, SLC19A3, SLC22A4, SLC22A5, SLC23A1, SLC23A3, SLC25A23, SLC25A34, SLC26A2, SLC26A3, SLC2A3, SLC30A10, SLC35G1, SLC35G2, SLC37A2, SLC38A4, SLC39A2, SLC39A4, SLC39A5, SLC3A1, SLC41A1, SLC4A4, SLC51A, SLC51B, SLC6A14, SLC6A20, SLC7A11, SLC7A5, SLCO1B3, SLFN11, SLITRK6, SLPI, SNX10, SNX30, SOCS3, SOD2, SOSTDC1, SOWAHA, SP140, SPAG4, SPARC, SPARCL1, SPINK2, SPINK4, SPINK5, SPMIP4, SPNS2, SPON2, SPP1, SPRR1B, SRD5A3, SRGN, SRI, SSUH2, ST3GAL5, STAP2, STARD4, STAT1, STC1, STEAP4, STING1, STRIP2, SUGCT, SULF1, SULT1A2, SULT1C2, SYT11, TAFA2, TAGAP, TCEA3, TCF4, TCIM, TCL1A, TCN1, TDO2, TEX11, TFF1, TFF2, TFPI2, TGFBI, THBD, THBS2, THEMIS2, THRB, THY1, TIGIT, TIMP1, TIMP3, TINAG, TLCD4, TLR1, TLR2, TM4SF5, TMCC3, TMED6, TMEM154, TMEM158, TMEM163, TMEM171, TMEM220, TMEM37, TMEM38B, TMEM45A, TMEM63C, TMEM72, TMT1B, TNC, TNF, TNFAIP6, TNFAIP8, TNFRSF1B, TNFSF13B, TNIP3, TNNC2, TOX2, TPK1, TPRG1, TPRN, TRABD2A, TRAT1, TREM1, TRHDE, TRIB2, TRIM22, TRIM29, TRPM6, TRPV1, TSPAN11, TSPAN7, TST, TTC9, TTLL6, TUBAL3, TUBB2A, TUBB6, TWIST1, UBE2L6, UGT1A6, UGT2A3, UGT2B15, UGT2B17, UGT2B28, UNC5CL, USP2, VAV1, VAV3, VCAM1, VEGFC, VGLL3, VIM, VIPR1, VLDLR, VNN1, VNN2, VSIG1, VSIG10, VSTM2A, WARS1, WNT5A, WSCD1, XK, XPNPEP2, YBX2, ZBED2, ZBP1, ZC3H12A, ZFPM2, ZG16B, ZNF469, ZNF521, ZNF575, ZSWIM5

Column: DataSheet1.xlsx-Table_S5-Table_S5_168_plasma_proteins_with_significant_causal_associations_with_UC
Genes (168): ACAT2, ACE, ADAM19, ALPL, ANK2, ANTXR2, APOA5, APRT, APTX, ARG1, ARL11, ARL5B, ASAH2, ATP1B2, ATP2A3, ATRN, AZGP1, BGLAP, BPI, BTC, BTNL9, C9, CALCB, CCL14, CD109, CD14, CD46, CD79B, CDH5, CHCHD10, CHST9, CINP, CLEC2A, CLPP, CMBL, COL13A1, COMMD1, COPE, CR1, CXCL5, DAP, DBNL, DCTD, DCUN1D1, DHRS9, DHX58, DLL1, DNAJC17, DNASE1L2, DOK2, DOT1L, DPT, DUSP28, DUSP6, EBI3, EGFL6, EIF5A2, EXOSC3, EXOSC8, FABP2, FAM163B, FBLN1, FCGR3A, FGFBP3, FJX1, FLRT3, FMOD, FXN, GALNT13, GCSH, GGH, GLYAT, GNAI3, GPX7, GSTT1, GSTT2B, HDHD3, HEBP1, HGFAC, HMG20B, IDO1, IGFBP3, IHH, IL1R2, IL23R, IL27RA, IL36R, IL6ST, INHBC, IVD, JAG1, LGALS9, LRRC15, LRRC4B, LY75, MAP2K4, MAPKAPK2, MDGA2, MGAT4B, MGP, MIA, MMP7, MRPL55, MST1, MYL5, NAGK, NMI, NOTCH1, NPPB, NTM, OMD, OPCML, OXSM, PCK1, PDCD5, PEAR1, PELO, PLVAP, PLXDC1, PLXNC1, PNP, POMGNT2, PPIC, PRSS57, PSME1, PTEN, PTPN9, RALA, RALB, RBP5, REPIN1, RET, SCARA5, SEC22A, SECTM1, SERPINE1, SET, SH3GLB2, SHH, SIRPA, SMPDL3A, SPA17, SPHK1, SPOCK2, STAMBP, STAMBPL1, STAP1, STAT3, STC1, STOML1, TEC, TFR2, TLR5, TMPRSS11D, TNFAIP8, TNFSF12, TNS2, TPST1, TTC17, UCMA, UPP1, UROD, VAMP1, VBP1, VEGFA, VWA1, WFDC6, YWHAB

Column: DataSheet1.xlsx-Table_S6-Table_S6_Upregulated_and_Downregulated_20_Proteins_in_UC
Genes (20): ADAM19, BGLAP, BTNL9, CALCB, CHCHD10, CINP, DBNL, DCUN1D1, IDO1, IHH, IL1R2, LY75, MST1, PLVAP, TMPRSS11D, TNS2, UROD, VAMP1, VWA1, YWHAB

Column: DataSheet1.xlsx-Table_S7-Table_S7_Heterogeneity_test; DataSheet1.xlsx-Table_S8-Table_S8_Horizontal_multiple_validity_test
Genes (20): ACAT2, ACE, ADAM19, ALPL, ANK2, ANTXR2, APOA5, APRT, APTX, ARG1, ARL11, ARL5B, ASAH2, ATP1B2, ATP2A3, ATRN, AZGP1, BGLAP, BPI, BTC

Column: DataSheet1.xlsx-Table_S9-Table_S9_The_overlap_between_differentially_expressed_genes_and_Mendelian_randomization_genes
Genes (12): CDH5, CXCL5, EGFL6, EIF5A2, FJX1, GPX7, IDO1, MMP7, MYL5, PCK1, STC1, TNFAIP8
